Paper: PMC10225107
Source: Rummagene, which extracts columns of genes from supplementary tables. Genes are given as human symbols even where the study used another organism, and not in the table's order.

Column: 13148_2023_1510_MOESM1_ESM.xlsx-Table-S9-Table-S9_Top_20_differentially_hypermethylated_and_hypomethylated_promoters_identified_across_the_leukoplakia_samples; 13148_2023_1510_MOESM1_ESM.xlsx-Table-S9-Unnamed_1
Caption: regulates gene expression, and a plethora of literature is available for DNA methylation-based biomarkers [8–**1**]  Additional file 1. Table S1: Literature of genome wide DNA methylation analysis in OSCC. Table-S2: Detailed demographic and clinicopathological characteristics of the leukoplakia samples. Table S3: Detailed demographic clinicopathological and characteristics of the OSCC samples. Table S4: Summary of genomewide differentially methylated regions. Table S5: Top 20 differentially methylated CpG sites identified across the leukoplakia samples. Table S6: Top 20 differentially methylated CpG sites identified across the OSCC samples. Table S7: Top 20 differentially methylated CpG islands identified across the leukoplakia samples. Table S8: Top 20 differentially methylated CpG islands identified across the OSCC samples. Table S9: Top 20 differentially hypermethylated and hypomethylated promoters identified across the leukoplakia samples. Table S10: Top 20 differentially hypermethylated and hypomethylated promoters identified across the OSCC samples. Table S11: Top 20 differentially hypermethylated and hypomethylated genes identified across the leukoplakia samples. Table S12: Top 20 differentially hypermethylated and hypomethylated genes identified across the OSCC samples. Table S13: Gene enrichment analysis of top 100 differentially methylated promoters in leukoplakia based on combined rank. Table S14: Gene enrichment analysis of top 100 differentially methylated promoters in OSCC based on combined rank. Table S15: List of differentially methylated promoters common between leukoplakia and OSCC. Table S16: Candidate target gene list obtained from integrative analysis of copy number, gene expression, and DNA methylation data using CNAmet. Table S17: Comparison of our data with TCGA_HNSC cohort. Table S18: Details for pyrosequencing primers. Table S19: Copy number alteration distribution among candidate genes. Table S20: Association between biomarkers and clinicopathological parameters. Table S21: Correlation among different targets. Table S22: Univariate Cox analysis of the association between markers and clinical outcome. Table S23: Univariate Cox analysis of the association between markers and clinical outcome in N0 and N+ group. Table S24: Univariate Cox analysis of the association between markers and clinical outcome in early-stage and advanced-stage groups. Table S25: Prognostic significance of biomarkers based on nodal status and stage of the disease. Table S26: Summary of genomewide differentially methylated regions as a function of deltathreshold. Table S27: Details for TaqMan qPCR CNV assays
Genes (39): ADGRL3, CDH4, CDKN1B, CFAP53, COL4A1, CRPPA, DIO3, DLEC1, DOCK1, EID3, FBXO39, GHR, HOXA7, INSYN2A, IRX4, LMX1B, LRATD1, LRIF1, NR1H2, PCDH7, PCDHGC4, PPP1R1C, RHBDD1, RNF217, SH3D19, SHISA2, SHISA6, SLC46A3, SLC7A2, SLCO4C1, SPATA32, SSH3, TBX5, TSHZ3, VWCE, ZFP82, ZNF287, ZNF347, ZNF69

Column: 13148_2023_1510_MOESM1_ESM.xlsx-Table-S10-Table-S10_Top_20_differentially_hypermethylated_and_hypomethylated_promoters_identified_across_the_OSCC_samples
Genes (36): ASCL1, BANK1, BST2, CA8, CD84, CST7, DERL3, GPR135, IFNA2, KCNA3, KCNK12, LRRN1, LRTM3, MAPK13, MSMP, MVB12A, NLRP3, NPY, NR1H2, NUMB, PAH, PDE4D, SHISA3, SIGLECL1, SLC46A3, SNX32, SPOCK1, SPTA1, TSHZ3, ZNF132, ZNF347, ZNF529, ZNF568, ZNF736, ZNF829, ZPBP

Column: 13148_2023_1510_MOESM1_ESM.xlsx-Table-S10-Unnamed_1
Genes (37): ASCL1, BANK1, BST2, CA8, CD84, CST7, DERL3, GPR135, IFNA2, KCNA3, KCNK12, LRRN1, LRTM3, MAPK13, MSMP, MVB12A, NLRP3, NPY, NR1H2, NUMB, OR6Q1, PAH, PDE4D, SHISA3, SIGLECL1, SLC46A3, SNX32, SPOCK1, SPTA1, TSHZ3, ZNF132, ZNF347, ZNF529, ZNF568, ZNF736, ZNF829, ZPBP

Column: 13148_2023_1510_MOESM1_ESM.xlsx-Table-S11-Table-S11_Top_20_differentially_hypermethylated_and_hypomethylated_genes_identified_across_the_leukoplakia_samples; 13148_2023_1510_MOESM1_ESM.xlsx-Table-S11-Unnamed_1
Genes (40): ASCL1, BPIFB6, CSN3, DERL3, EID3, FAM43A, FOXF1, FOXQ1, HOXA7, HOXB2, HOXB4, HOXD3, HOXD4, HRCT1, IFNL3, IQCF6, MAP10, OR10K2, OR10T2, OR1L8, OR4C6, PYDC2, RASSF10, SP8, SVIP, TAAR1, TAAR5, TBX5, TCIM, THBD, TIGD7, TMEM171, TREM2, USP17L2, ZNF382, ZNF43, ZNF486, ZNF583, ZNF626, ZNF69

Column: 13148_2023_1510_MOESM1_ESM.xlsx-Table-S12-Table-S12_Top_20_differentially_hypermethylated_and_hypomethylated_genes_identified_across_the_OSCC_samples
Genes (38): ASCL1, BST2, CD1B, CFHR5, CYLC2, CYP26A1, DEFB107A, DERL3, GPR135, GPR150, GPR88, HBD, HOXB4, HPDL, HTN1, HTN3, KCNA3, KRTAP9-8, LCN9, MMP23B, MOS, NEUROG3, OR10T2, OR8H2, PATE2, PRAMEF12, RASSF10, RNASE3, SEMG1, SLX1A, SVIP, TFPI2, TLR4, TLX3, TRIM77, USP44, ZNF844, ZNF85

Column: 13148_2023_1510_MOESM1_ESM.xlsx-Table-S12-Unnamed_1
Genes (39): ASCL1, BST2, CD1B, CFHR5, CYLC2, CYP26A1, DEFB107A, DERL3, GPR135, GPR150, GPR88, HBD, HOXB4, HPDL, HTN1, HTN3, KCNA3, KRTAP9-8, LCN9, MMP23B, MOS, NEUROG3, OR10T2, OR6Q1, OR8H2, PATE2, PRAMEF12, RASSF10, RNASE3, SEMG1, SLX1A, SVIP, TFPI2, TLR4, TLX3, TRIM77, USP44, ZNF844, ZNF85

Column: 13148_2023_1510_MOESM1_ESM.xlsx-Table-S15-Unnamed_1
Genes (44): C17orf107, C5orf52, CA8, CCDC13, CDKN1B, CFAP53, DERL3, ELMO1, ENPP4, GPR135, GPX7, HOXA3, IRF8, JAKMIP1, KCNA3, KCNK12, KHDRBS2, LTC4S, MSMP, NR1H2, PAH, PCDHGC4, PNMA8A, PPP1R1C, RHBDD1, SHISA3, SLC46A3, SLCO4C1, SPATA32, STK33, SVIP, VWCE, ZFP30, ZFP82, ZNF132, ZNF320, ZNF347, ZNF382, ZNF529, ZNF682, ZNF736, ZNF793, ZNF813, ZSCAN5A

Column: 13148_2023_1510_MOESM1_ESM.xlsx-Table-S16-Unnamed_2
Genes (97): ABR, AGO1, ALDH3A1, ARHGEF39, ATAD1, BATF3, BRICD5, BST2, C16orf86, C3orf62, CCDC47, CCDC8, CD1C, CDC42EP3, CKAP4, CLDN12, CNTNAP2, CPAMD8, CST7, CTSA, CYB5A, DERL3, DMXL1, DOCK1, DPM2, ECHDC3, EDEM2, ENPP4, EXO5, FAT1, FCRL5, FEZ2, FNTA, GHR, GLDC, GOLPH3L, GPR150, HOXB13, HPDL, INA, INSM1, IP6K2, JAK3, KBTBD11, KDR, KRTCAP3, LEAP2, LIPG, LURAP1, LY75, MAMDC4, MBNL2, MED7, MGAT3, MLLT11, NEFH, NOVA1, PIK3R5, POMT1, POPDC1, PPP1R1C, RAB12, RASSF2, RHBDD1, SEMA6D, SERPINB9, SLC1A1, SLC35F2, SOD2, SPAG16, SRI, ST6GALNAC3, STX8, SUSD4, SYT12, TAAR5, TANK, TREM1, TRIM13, TRIQK, TSHZ3, U2SURP, UBE2D2, UCHL1, ZIC5, ZKSCAN7, ZNF14, ZNF160, ZNF256, ZNF329, ZNF331, ZNF350, ZNF567, ZNF608, ZNF790, ZNF83, ZNF853

Column: 13148_2023_1510_MOESM1_ESM.xlsx-Table-S17-Table-S17_Comparison_of_our_data_with_TCGA_HNSC_cohort
Genes (29): AGO1, ARHGEF39, CD1C, CLDN12, CST7, CYB5A, DPM2, ECHDC3, FAT1, FEZ2, GHR, GLDC, HOXB13, JAK3, KRTCAP3, LURAP1, LY75, MAMDC4, MED7, MLLT11, TAAR5, TANK, TRIM13, U2SURP, ZNF160, ZNF331, ZNF350, ZNF83, ZNF853

Column: 13148_2023_1510_MOESM1_ESM.xlsx-Table-S19-Table-S19_Copy_number_alteration_distribution_among_candidate_genes
Genes (17): ANO1, BIRC2, BIRC3, CCND1, CD274, CST7, CYB5A, DVL1, FADD, FAT1, GHR, LRP1B, LY75, MLLT11, SEPTIN1, SOX8, YAP1

Column: 13148_2023_1510_MOESM1_ESM.xlsx-Table-S20-Table-S20_Association_between_biomarkers_and_clinicopathological_parameters
Genes (18): ANO1, BIRC2, BIRC3, CCND1, CD274, CST7, CYB5A, DVL1, FADD, FAT1, GHR, GLDC, HOXB13, LRP1B, LY75, MLLT11, SEPTIN1, YAP1

Column: 13148_2023_1510_MOESM1_ESM.xlsx-Table-S21-Table-S21_Correlation_among_different_targets
Genes (26): ALDOA, ANO1, BIRC2, BIRC3, CASP4, CCND1, CD274, CDIPT, CDK11A, CDK11B, CST7, CYB5A, DVL1, FADD, GHR, ISG15, KAT8, LRP1B, LY75, MLLT11, MMP2, MVP, NADK, PYCARD, SOX8, YAP1

Column: 13148_2023_1510_MOESM1_ESM.xlsx-Table-S27-Unnamed_1
Genes (17): ANO1, ATM, BIRC2, BIRC3, CCND1, CD274, CST7, CYB5A, FADD, FAT1, GHR, LRP1B, LY75, MLLT11, SEPTIN1, SOX8, YAP1

Column: 13148_2023_Article_1510.nxml--Genes
Caption: data of the genes selected by CNAmet to identify potential survival-associated markers. We found 3**2**  List of candidate prognostic markers based on methylation and CNA dataAGO1ARHGEF39CD1CCLDN12CST7CYB5ADPM2ECHDC3FAT1#FEZ2GHRGLDC#HOXB13#JAK3KRTCAP3LURAP1LY75MAMDC4MED7MLLT11TAAR5TANKTRIM13U2SURPZNF83ZNF160ZNF331ZNF350ZNF853
Genes (26): AGO1, ARHGEF39, CD1C, CLDN12, CST7, CYB5A, DPM2, ECHDC3, FEZ2, GHR, JAK3, KRTCAP3, LURAP1, LY75, MAMDC4, MED7, MLLT11, TAAR5, TANK, TRIM13, U2SURP, ZNF160, ZNF331, ZNF350, ZNF83, ZNF853
